Paper: PMC12483563
Source: Rummagene, which extracts columns of genes from supplementary tables. Genes are given as human symbols even where the study used another organism, and not in the table's order.

Column: jci-135-186143-s127.xlsx-Figure_3B-Figure_3B_Supporting_Information_for_ROC_AUC_Graph
Genes (6): ALCAM, EGFR, GP1BA, IDUA, IL27RA, LILRB1
